Gene lists read by software from the paper's tables and supplementary files (Rummagene). Names were converted to human gene symbols, whatever the organism studied; row order is not kept.

Genes (11): BARD1, BIRC2, BIRC3, BRCA1, MNAT1, PML, RAD18, RNF14, TP53, TRIM24, TRIM28
Column: 1471-2105-7-135.nxml--Gene_Sorter
Caption: comparison of the results from GFSST, Gene Sorter and GOToolBox is presented in Table **7**  Comparison of the search results (the first 11 outputs) for gene BRCA1_HUMAN for GFSST, GOToolBox (both in the Biological Process category) and UCSC Gene Sorter by choosing GO SimilarityBRCA1TP53BARD1BIRC2BIRC3MNAT1PMLRAD18RNF14TIF1TRIM28

Paper: PMC1421445
